Paper: PMC11076435
Gene lists read by software from the paper's tables and supplementary files (Rummagene). Names were converted to human gene symbols, whatever the organism studied; row order is not kept.

Column: 262_2024_3714_MOESM1_ESM.pdf-0-HLA-DQB1
Genes (10): CD27, CD276, HLA-DQA1, ICAM1, IFNA2, IFNG, IL2RA, TNFRSF4, VEGFA, VEGFB

Column: 262_2024_3714_MOESM1_ESM.pdf-0-MICA
Genes (10): ARG1, BTN3A1, CXCL9, HAVCR2, HLA-DRB1, IL2, ITGB2, KIR2DL3, LAG3, TGFB1

Column: 262_2024_3714_MOESM1_ESM.pdf-0-HLA-A
Genes (10): BTLA, CCL5, CD274, CD40, GZMA, HLA-DPB1, IL10, IL13, PDCD1, SELP

Column: 262_2024_3714_MOESM1_ESM.pdf-0-HLA-DQB2
Genes (10): BTN3A2, CX3CL1, HLA-DRA, IFNA1, IL1A, KIR2DL1, PRF1, TIGIT, TNFRSF14, VTCN1

Column: 262_2024_3714_MOESM1_ESM.pdf-0-MICB
Genes (10): ADORA2A, CD40LG, CD70, CD80, EDNRB, ENTPD1, HLA-DQA2, TNFRSF9, TNFSF9, VSIR

Column: 262_2024_3714_MOESM1_ESM.pdf-0-HLA-B
Genes (9): CTLA4, HLA-C, HMGB1, ICOS, ICOSLG, IL1B, IL4, SLAMF7, TNF

Column: 262_2024_3714_MOESM1_ESM.pdf-0-HLA-DPA1
Genes (9): CD28, CXCL10, HLA-DRB5, IDO1, IL12A, PDCD1LG2, TLR4, TNFRSF18, TNFSF4

Column: 262_2024_3714_MOESM1_ESM.pdf-3-Antibody
Genes (8): B2M, HLA-B, HLA-DOA, HLA-DPB1, HLA-DRA, HLA-E, TAP1, TAP2
